Paper: PMC9873190 (part 2 of 6)
Source: Rummagene, which extracts columns of genes from supplementary tables. Genes are given as human symbols even where the study used another organism, and not in the table's order.

Column: pbio.3001688.s025.xlsx-Sheet1-Unnamed_0
Caption: in the mouse liver to our findings identified 620 overlapping genes (S5 Fig and **S14 File**)  Shared human and mouse 12 h rhythmic genes.List of 620 genes found to have significant 12 h rhythms in both the human DLPFC and mouse liver. The peak time in both datasets is given for each gene. DLPFC, dorsolateral prefrontal cortex.(XLSX)  Click here for additional data file
Genes (620): NAA20, TXNDC11, ADCY9, MYDGF, RANBP1, RFX4, JAGN1, AP2A2, GALNT11, PPARD, GFOD1, DUSP6, NUP62, PEX11B, ACTR6, TRMT61B, MAPKAPK2, CSNK2A2, DNAJB6, NFIX, LIAS, UBE2T, ATXN1L, ASCC2, CYTH2, GTPBP8, SRP72, TRRAP, PFDN4, PPCS, WDTC1, TGFB3, NECAP1, BACH2, FRMD6, EIF4ENIF1, REXO2, SKI, SESN2, SBF2, GIT2, TBC1D30, ANK3, ELAVL1, RAB36, OVGP1, MORN2, SEC24C, SUMO1, CASC3, SBNO2, NEK6, CBFA2T2, LYRM4, KANSL3, NOL11, ENSA, CCT2, CLP1, PGRMC1, PDE12, FLNB, ARHGAP35, TENT4A, NAT10, BAG6, CNOT4, POLR1A, PACRGL, ATF7, UBL5, COBLL1, CAPZA2, ACAT1, XPO6, RUSC2, MTA3, SF3B3, CLPTM1L, PABPC1, NIT2, PER3, UBXN7, VPS25, NFX1, DNAJB12, SCAF4, RNF38, HSPB8, FAF2, SOD1, TMEM126A, MAST3, HIVEP1, EEF2K, SUCLA2, PXN, GEMIN4, UBE2H, CHERP, TAGLN3, EXTL2, FKBP15, FBXO42, SMG7, DDOST, PRKCA, LCP2, KHSRP, FAM120B, SHQ1, SRRM2, VCL, NME1, WDR37, KIF1B, MITD1, BHLHE40, TNRC6B, CHAC2, ATP6V1D, UBA2, RAP1GDS1, CCT6A, COG1, IGFBP5, ZBTB43, RPAP1, TBCC, TOMM22, DAPK1, SUSD6, CACYBP, IGF1R, MAML2, CFAP20, AK6, DAP, HIGD1A, TOB2, SULF2, ARNT, CDK19, NKIRAS1, WIPF3, SPECC1, MED12, LRATD1, KCNJ8, CCDC86, SMS, CANT1, ASXL1, BHLHE41, TECPR2, DAB2IP, EMC4, MIDN, TGFBRAP1, PUM1, ANKRD11, HNRNPUL1, MEF2A, PFKFB3, FAM193A, CGN, PER2, SEC61G, MRPL3, CECR2, ZMIZ1, CBLL1, NARS2, BTBD2, HMGXB4, MRPS23, ANKRD46, AMER1, MFHAS1, DUSP4, AASDHPPT, TBC1D2B, PITPNM2, COG3, NDUFAF2, ZHX2, TEX2, GRAMD1B, INTS3, MLH1, ZBTB5, NR2C2, GPR19, KLF10, SCO1, NPM3, ZSWIM8, RNF185, TBL2, ASB8, ACTB, ZCCHC14, MICAL1, ST3GAL1, EIF2B3, SLC6A6, LSM3, BAZ2A, HSDL1, ZKSCAN1, SZT2, PTPRF, PPTC7, GTF2A2, SIPA1L3, CRAT, WDR3, LRRC8A, FOXK2, STX17, ETV1, MGST3, RPP40, FOXK1, RALGPS1, ATPSCKMT, DYSF, PAM16, TSC22D2, ANAPC16, UBE2R2, ACIN1, EGF, DNAAF5, COMMD8, NDST1, TRIM25, AMZ1, OSTC, UBR4, ATP13A1, OSMR, ZBTB7A, NUP188, SLC25A37, FKBP4, GNG11, TASP1, GSPT1, TNFAIP2, JTB, DIP2B, AP3M1, ACTN4, ID1, TADA1, SIN3A, NDUFAF4, DYNLT3, MGRN1, PUM2, NUMB, CREB3L2, BCOR, GPATCH8, PRRC2A, PEX26, SETD1B, TMEM256, E2F3, NEDD4L, NRBF2, DENND2B, TXNL4A, MTSS1, ELK3, TPRKB, ZMIZ2, NPC1, PTPRE, MAPK1IP1L, CCDC28A, CCNK, ACVR1B, CHCHD4, USP2, RASA3, MYH9, CREB3, ASNSD1, WBP11, TLN2, DNM2, SAP130, TMEM101, RCOR1, SLC16A2, TSC2, TRIM14, CAPN5, SRSF7, PLEKHB2, SRPRB, ARHGEF11, PIK3C2B, SZRD1, GGH, SIMC1, URB1, ACYP2, KANSL2, RARS1, SF1, STAT5B, AGO4, EMG1, KPNA6, YRDC, MNT, HOPX, GTF2IRD1, MAP3K14, TBC1D20, IQSEC1, SUGCT, CRTC3, IKZF4, CIC, PXDN, TRIM62, ABLIM3, SMPD4, TAB3, CIAPIN1, SRP19, HAP1, GNA12, TRIM24, TSPAN31, ZBTB39, SUV39H1, MED7, HACD1, PML, XTBD1, PHACTR1, TNRC6A, GABARAPL1, SNRPA, CLCN6, TMEM183A, R3HDM2, CAMSAP1, EIF4A2, MYL12B, TRAF3IP2, LIG3, TET3, RSL24D1, SLC23A2, IFT46, PDZD2, PPARGC1A, PDSS2, STK35, IL18BP, MED30, PER1, PIGM, PGAP4, DYNLL1, RABEPK, EZH1, PRDM15, CTDNEP1, UTP18, ZFYVE26, DAD1, NFIC, EIF4EBP2, SLC24A5, PRR3, SYVN1, COX6C, VPS72, USP32, PDCD2, SEC61B, NF1, DCPH1, RGS4, CCT3, FAM107A, EDEM1, UAP1, SPRY1, PTPN23, ABLIM1, ABHD2, TBL1X, VAC14, NCDN, SCAF1, QSER1, DNMT1, PACS1, LMO4, YIPF5, RBM25, ZBED3, SLC35E1, TOR1AIP2, UFC1, TRMT10C, FBXW7, CHD6, MORF4L2, VMA12, BRPF3, SIDT2, IFRD1, SF3A1, GBF1, MOB3B, UROS, WHR1, NT5DC3, PSPH, PTPRA, UBOX5, MLLT1, INSR, RBBP6, TOX, FBXL20, TIMP2, SYT7, KCNK10, EHD4, ULK1, TADA2B, NNMT, TMA16, GEMIN2, TCP1, GEMIN6, MADD, SAT2, TSLIG3A, ETFA, TIMMDC1, POMP, TAF12, YTHDF1, DPM1, WNT2B, GOLGA3, GRID1, PPP1R3B, LYSET, SERTAD2, PCMT1, CSNK1G1, NIF3L1, IRAK2, SPPL3, SENP3, SMARCD1, TMEM126B, NFAT5, IFT25, DCAF7, LACTB2, ST3GAL6, RAB32, PCDHGB2, ZER1, GTF2E2, IRS2, CELSR2, WFS1, BAIAP2, RAB4A, NDUFA8, ZKSCAN8, TMEM62, NR6A1, RGP1, MKNK1, MRPL51, CCDC51, DLC1, POLR2B, KIF2A, PRDX3, RBM45, CAMK1D, TMEM14A, DHX33, LPIN1, RPS15A, ZC3H15, HSPA8, PRCC, BCL2L11, MED26, B3GALNT1, CC2D1A, C2CD3, GRAMD1A, MAP1LC3B, VBP1, RINT1, TRIO, IMMP1L, NSMCE2, ATG16L1, CLEC16A, SMARCA4, PTPRK, UBQLN2, AFF4, ETV6, CDIP1, SMAD1, POLE4, GET1, ARMCX3, HCFC1, DHX15, COMMD3, HECTD3, OXSM, APBB2, WDR59, GTF2F2, TEF, CRTC1, TMEM63B, COQ10B, SIK3, CCT4, MBD5, TBC1D8B, DNAJA2, HSBP1, NUMA1, TEAD1, PPP1R12B, CCT5, SLC35F6, EEF1E1, SORBS1, ZNFX1, SEC24D, PLXNA2, POLB, SLC30A5, DMAC1, IP6K1, PRRC2B, TTC23, DNMBP, EBNA1BP2, PPARGC1B, TM9SF2, UBE2Q2, FZD4, TMEM201, SLC8B1, GGA3, EEIG1, PSMC6, PCNT, MAP2K3, ZMYM3, SHANK2, HSD3B7, PDP2, TUBB4A, UPF1, BLOC1S2, TRIAP1, PRADC1, HEXIM1, TRNT1, DNAJA1, YAE1, CMC2, PPIA, USP7, DDI2, DDX18, SMG6, TRAPPC13, STARD5, SSH1, PLEKHM1, TSC1, MANF, CAD, TXNDC9, NR3C2, GSE1, UXT, MRPL47, TMEM186, ARID1B, UMPS, TSTD1, PLEKHA6, CDK14, CDK12, PEG10, CDK7, TYW2, RPL31, IQSEC2, POGZ, MRPL18

Column: pbio.3001688.s019.xlsx-All_Motifs-Transcription_Factor
Caption: of the NLR, IPA, and motif analyses can be found in S1, S7, and **S8**  LISA analyses.(Tab 1) P values for all motifs analyzed in LISA Combined Cistrome Motif Enrichment Analysis. (Tab 2) P values only for motifs of genes expressed in our dataset. HGNC protein family category is listed.(XLSX)  Click here for additional data file
Genes (567): PPARA, IRX4, CEBPD, SOX5, HES5, GATA1, SREBF1, NR2E1, OTX2, LBX2, NR6A1, ALX4, GLIS2, CREB3, THRA, ZIC2, MSX1, NFYA, NFIL3, ELK1, ONECUT2, TBX19, SP1, NOTO, PRRX1, NR2F1, ELF2, DRGX, BHLHE23, FOS, SNAI2, ATF4, HSFY2, SCRT1, ONECUT3, DUXA, HNF1B, ZBTB16, JUNB, SOX4, SHOX, POU1F1, FOXH1, ARID3A, PROX1, NRL, MYB, NFKB2, INSM1, PAX1, HOXA5, MEIS1, KLF15, STAT5A, ETV3, ZEB1, CENPB, NKX2-1, EMX1, CTCF, CUX2, VSX2, POU2F1, BATF3, EGR4, BRCA1, PAX3, EGR1, TBX18, ZNF333, IRX2, HES1, PAX8, HOXA3, NFE2, HNF4A, BCL6, CDX1, NR2F6, POU3F1, FOXK1, GATA6, PITX3, MYC, ISL2, SMAD3, SIX5, NKX6-2, ZNF217, VDR, AHR, ATF1, ZNF219, NFATC1, USF1, ESRRA, MAFA, SMAD1, MEIS2, DLX4, GZF1, RUNX2, LHX6, FOXP3, TCF7L2, ALX3, ESX1, BATF, ZNF143, POU3F4, NFATC2, HOXC9, FOXJ3, RHOXF1, FOXD3, ESRRG, ZBTB49, KLF13, POU2F2, CLOCK, EOMES, IRX5, NFIC, LHX5, IKZF1, GATA4, HIC2, ERG, EHF, BARX2, JUND, RAX, NEUROG2, FLI1, HMX2, NFIX, FOXG1, RXRA, POU4F2, ZBTB12, POU3F2, GSC, NR1I2, TP73, HOXD11, BPTF, EN2, PRRX2, FOXC2, SOX21, ZNF282, IRF6, FOXC1, NR1H4, SPDEF, NKX2-5, EN1, NR2C2, VAX1, HMBOX1, GTF2I, FOXA1, NFIB, TGIF2LX, MAZ, ARNT, GATA5, LHX3, TBX20, HOXC4, NKX2-8, RAX2, DMRT1, IRF3, NKX3-1, SPIC, LHX4, NFIA, SIX1, PLAG1, GLI1, MLXIPL, VENTX, ELF3, GCM1, FOXF2, TEAD4, MAFB, TBX21, ZNF691, NFE2L2, ZFP42, RELA, FOXB1, AR, RARB, THRB, TAL1, ZNF8, PKNOX2, EVX1, CEBPB, DMRT3, PGR, ETS2, ISX, E2F6, SOX18, NR2E3, FOXP1, E2F7, ETV1, GABPB1, HOXC10, DBP, GRHL1, CEBPA, MAF, SOX15, TEF, SF1, ZIC4, ETV6, DMRT2, FOXL1, TBX5, HSF4, FOXN1, TBX22, PHOX2B, PPARG, PAX6, ATF6, HEY2, SP8, PDX1, STAT6, NR2F2, TFCP2L1, POU3F3, RBPJ, OLIG2, OLIG3, HINFP, RXRB, ZNF410, SP4, ZIC1, IRF8, GCM2, ONECUT1, BACH2, ZNF354C, ZNF589, NKX2-2, ELK3, DPRX, KLF12, MNT, HES7, TP63, CDX2, HMGN1, MZF1, TBX1, TBP, UNCX, HOMEZ, ETV7, ARX, TFE3, PBX3, TBX2, PLAGL1, CEBPG, GLIS1, ZNF263, SP2, NR4A1, SPIB, NFAT5, VAX2, E2F3, RORB, NR3C1, FIGLA, SIX2, MEIS3, MEF2B, POU4F3, BCL11A, ZNF35, NR1H3, HSF1, REL, SRY, EGR2, SATB1, TLX2, HOXC13, ALX1, BHLHA15, STAT4, IRF1, E2F4, MEF2D, LMX1B, NFATC4, MYOG, TGIF2, BHLHE22, YY2, GLIS3, MIXL1, ELK4, GMEB2, E4F1, ZBED1, GLI3, ZNF232, TCF12, NR0B1, SREBF2, SOX9, ARID5B, IRF5, DEAF1, SRF, IRF4, STAT5B, TGIF1, DLX5, CUX1, HOXA1, TBX4, LMX1A, BSX, DLX3, SMAD4, ZNF628, EGR3, NHLH1, E2F8, ZNF711, NKX2-3, ATF2, NR4A2, RUNX1, BHLHE41, JDP2, NEUROD2, ELF5, SIX3, E2F2, HOXD12, POU5F1B, POU6F2, XBP1, ATF7, GSX1, SIX4, HOXB2, FOXD1, GABPA, PAX4, ISL1, TEAD1, SOX8, EMX2, MEF2C, NEUROD1, ZNF740, PRDM1, EPAS1, RFX3, TCF4, HOXA7, GBX2, RFX1, BCL6B, ZBTB6, ZSCAN4, POLR2B, LHX9, PAX7, ZIC3, POU6F1, SP3, ZBTB18, BARX1, POU2F3, WT1, LHX2, HOXA10, TFAP4, HOXC5, SOX2, HIC1, HOXB3, HOXB9, MSX2, TBR1, RORA, FOXJ2, ETV4, IKZF2, BACH1, RFX2, RXRG, ZNF713, ZSCAN16, FOXI1, HOXD13, HBP1, CEBPE, PITX1, HOXA6, HMX1, RARG, MYBL1, TCF3, ELF4, PATZ1, HOXA2, DLX1, NANOG, HMGA1, HIF1A, MAX, DMBX1, MAFG, CREB3L1, LEF1, IRF7, TFAP2A, POU5F1, ELF1, HOXD3, KLF14, AIRE, MAFF, TFAP2C, HOXB6, GTF2IRD1, ZBTB7B, HESX1, TFCP2, FOXD2, IRX6, TFAP2B, UBP1, MEF2A, POU4F1, MLX, RFX4, MEOX1, ATF3, TEAD3, PBX1, HOXD8, HOXB5, GSC2, PAX2, ZNF423, RFX5, IRF9, HOXA13, MYBL2, ZBTB33, ERF, DLX2, E2F1, HOXC11, SOX13, STAT1, PKNOX1, VSX1, ETV2, NR3C2, OTX1, MEOX2, MYF6, SHOX2, ETS1, TBX15, GATA3, SOX14, NFKB1, ZBTB7C, GATA2, MGA, PROP1, CDC5L, DLX6, NKX6-1, KLF16, OLIG1, PRDM4, FEV, SCRT2, HNF1A, OSER1, MSC, HEY1, TFEB, HOXA9, TFEC, MESP1, GLI2, MNX1, RREB1, HOXC12, FOSL1, SPI1, RARA, BHLHE40, ETV5, PITX2, TCF7L1, HMX3, HOXC8, GSX2, ZKSCAN3, ID4, SOX7, FOXO6, BARHL1, ESR1, ESR2, FOXA2, HLF, REST, ZNF784, FLII, ATF5, LMO2, TP53, HOXA4, IRF2, GBX1, YY1, EVX2, PAX9, GFI1, PAX5, FOXO3, PHOX2A, SIX6, FOXO4, FOXO1, BARHL2, SOX10, MTF1, HOXB13, ZNF75A, HSF2, RUNX3, TBXT, JUN, MAFK, HMGA2, ZBTB7A, ZNF350, TEAD2, CPEB1, NKX3-2, ZNF524

Column: pbio.3001688.s019.xlsx-Filtered_Motifs-Transcription_Factor
Genes (293): RFX5, POU3F2, SRF, PPARG, ZBTB16, AHR, POU2F1, MLX, FOXJ3, ELK3, GRHL1, PPARA, KLF15, DEAF1, PGR, ZNF219, PLAGL1, SP4, ZBTB49, ZNF143, PAX7, TP53, ELK4, HMBOX1, NFKB1, RUNX2, FOXO3, ETV5, REST, ZIC2, ETS1, POU3F3, CTCF, TFEB, NR2F1, STAT4, E2F3, BRCA1, CDC5L, GLIS2, ZBTB7A, ATF1, ZNF75A, FOXK1, USF1, RORB, NFIA, MAFF, E2F1, RARG, CUX2, RBPJ, MAFB, PKNOX2, TCF7L2, RELA, NFE2L2, EMX2, CENPB, TGIF1, ETV3, ZNF524, ELK1, NR3C1, TFAP4, SOX9, RXRB, NFATC2, MAF, RREB1, OLIG1, HOMEZ, KLF16, MGA, CEBPD, ZNF282, MEIS1, GLI3, EGR1, TFE3, FOS, NFAT5, RFX2, UBP1, RORA, NR2F6, SMAD3, ETV6, ZBTB7C, PBX1, PBX3, GABPA, HSF2, THRA, ZBTB7B, CEBPB, MZF1, HSF1, TCF4, MSX1, BACH1, TFEC, ZIC4, IRF8, EPAS1, CUX1, NR3C2, HEY1, HEY2, BATF3, SOX21, CEBPG, IRF2, IKZF1, POU6F2, SOX8, ZNF350, KLF13, ZNF711, GLIS3, NR4A1, ZEB1, JUNB, BHLHE22, ZNF589, ZNF333, HINFP, NRL, SREBF2, HMGA1, E2F4, HIC2, RFX4, NFIC, E4F1, SOX13, ERF, STAT1, TFCP2, PROX1, ATF3, ETS2, NEUROD2, NFIB, HES5, MAFK, ZNF217, BACH2, NFIX, FOXO1, CLOCK, ZNF784, MEF2D, FOXP1, ATF7, SMAD1, SOX4, ZNF410, SF1, ARX, MAX, RXRA, BCL11A, MAZ, IRF7, E2F6, IRF1, ZBED1, TCF3, TBX18, KLF12, MLXIPL, MTF1, POU6F1, ATF6, ELF2, REL, THRB, TGIF2, NR4A2, BHLHE41, JUND, ZNF263, SMAD4, POU3F1, MEF2A, ZBTB33, FOXJ2, STAT5A, HES1, TBP, TEF, GMEB2, LHX4, CREB3, PRRX1, STAT5B, ATF2, AR, IKZF2, JDP2, ARID3A, HIF1A, STAT6, SP3, NFATC1, NR6A1, MESP1, EGR3, FOXG1, NFYA, MEIS3, NR2C2, SOX10, RARB, PRDM1, BCL6, ZBTB6, ID4, SOX2, TCF12, TAL1, FLII, GTF2IRD1, OLIG2, ARID5B, ZIC1, LEF1, SREBF1, HLF, NEUROD1, JUN, FLI1, PRDM4, PKNOX1, ATF4, CPEB1, GZF1, LMO2, ZNF740, PATZ1, NR2F2, TEAD1, ESRRA, ESR1, LHX6, FOXC1, GABPB1, MAFG, SATB1, DBP, SOX5, NFATC4, ZNF354C, ETV1, EMX1, RFX3, RARA, RUNX1, NR1H3, RXRG, HBP1, IRF3, NFIL3, SP1, MNT, ERG, YY1, ONECUT2, HSF4, HMGN1, ZNF713, PAX6, XBP1, ARNT, NR2E1, IRF5, SIX4, LHX2, RFX1, ZNF423, PLAG1, MEIS2, MYBL1, TBR1, BPTF, MEF2C, POLR2B, DLX1, FOXO4, ESRRG, ELF1, ZNF232

Column: pbio.3001688.s013.csv--Unnamed_106
Caption: in the original analysis were identified in >50% of the analyses (S2 Fig and **S2 File**)  Bootstrapping analysis of 12 h rhythmicity in human DLPFC.Bootstrapping was performed by resampling from the fNP cohort 100 times. The p-values obtained for each gene (rows) are shown for every sampling attempt (columns). DLPFC, dorsolateral prefrontal cortex; fNP, full NP.(CSV)  Click here for additional data file
Genes (776): PYURF, TCIM, PTS, CIT, C2orf80, MAGEH1, MRPS33, MAST3, NDUFB8, CS, GSTO1, BORCS8, PDE4DIP, MRPS17, PTPRE, RNF26, SNAPC5, TET2, SEMA6A, FNBP1, GSE1, RUBCN, SGCD, UFC1, GFPT2, ATP7B, ATP5MK, TYRP1, ZBTB16, RPL23, IRS1, FARP1, MDH1, TBC1D2B, ZKSCAN2, PLEKHA6, SYVN1, WHAMM, ZNF275, DNAH9, MRPL1, YRDC, RUNX2, ADARB2, MCTS1, DCAKD, ACP1, TBC1D24, PSMA1, NEUROD6, TIMP2, NME1, RAB4A, EIF4G1, CWC15, SERGEF, SAP130, ZCCHC14, UTP18, FLNB, ULK1, HACD1, PIN4, IKZF4, MAGI2, MRPL13, KGD4, BEX5, SNX1, RCOR1, HCFC1, ATP5PB, ACTB, PJA1, AGO1, CTTNBP2NL, HS6ST3, GAN, SNAP29, ACVR1B, CACNA1C, ISOC1, MIDEAS, PCDHGB2, UBXN8, PTTG1, AGAP1, ASB8, MRPL27, AFF3, PDP2, TMEM127, ASNSD1, VBP1, GLRX2, ZNF185, DPY19L3, POLR3K, C14orf119, MTSS1, HDAC8, ZC3HAV1, STAU1, TNFRSF21, CACNA1A, ABLIM1, RPS3A, TMEM9B, CCDC28A, YTHDF1, PER2, KCND3, NUDT2, JAK3, CCT4, MMAA, TMEM14A, PRDX3, RPTOR, COA6, PLCE1, SLC44A2, ABCG2, MECP2, BLOC1S2, NDUFA6, NDUFAB1, NDUFA9, BHLHE41, MED13L, TBR1, NAT10, KCNQ4, TOP3A, WDR59, CAMLG, CSNK1G1, CACNB2, DIDO1, TMEM63C, FAM120C, AHNAK2, LPCAT4, KLF7, YLPM1, MYLIP, SRPRB, ZNF384, PIP5K1A, TAGLN3, SIPA1L1, CUX1, NEFM, TIMM17A, CISD2, RBX1, SUPT6H, PCDHB2, C3orf70, SLC35F6, SEC14L1, REV3L, NDUFA8, GGH, SLC31A1, CCNDBP1, RIPPLY2, PSMG2, NRP2, TNFSF10, ATF7, SCG5, KDM4B, PRKCG, MORN2, AP3S2, B3GALNT1, CC2D1A, TNKS, MEGF11, ROBO1, DNAAF9, TMEM126A, TMEM231, RGS2, SGSH, VIP, RAPGEF1, ZC3H12B, PEAK1, LRRK1, GAS7, HIGD1B, ZNF609, MRPS28, SUCLA2, SELENON, MRPL33, HECW1, PPA2, DUT, MRPL32, POU6F1, AHCYL1, ABL1, UMAD1, RNF175, ARHGEF17, ACYP2, NHS, COX7B, TRMT112, MITD1, CHAC2, MAP2K3, DHX33, CAPZA2, DIP2C, CDK12, HYDIN, DSCAML1, MMADHC, MRPS7, PAG1, PML, ISCA1, SDF2, ATP5PD, WBP11, HENMT1, NAP1L2, VDAC3, CHST3, PPEF1, CRTC1, ATP5PF, SMIM43, UBOX5, NDST1, SHISA9, DMAC1, GOSR1, COQ3, TM2D3, SPATA2, COX16, CHST11, UCHL3, MRPL54, SLC41A1, HSPB8, NAV1, SULF2, NHSL3, MAPKBP1, NECAP1, PAK2, CDIP1, ZER1, TMEM132E, ZCCHC2, FHDC1, ZBTB5, BAG6, SHANK2, SLC9A1, CASC3, SLC7A1, DPYSL3, OCIAD1, UNC5A, MED12, SPRY1, PGRMC1, IRS2, OSTN, NDUFAF4, SLC9A4, COX7A2, DPM1, MYO7A, SNRNP200, GPR75, MRPS18C, CFAP36, GLRX3, KMT2A, ARID1B, LARP4B, SEC24B, SEC24D, RNF8, DPY30, NKIRAS1, FMO5, BACE1, UROS, ZNF124, CD99, SLCO3A1, MASP2, PSMD10, RPP40, RFT1, RASA3, FKBP4, CGN, NDUFV2, ZFAND3, FAF2, KATNIP, CTNND2, AHRR, SMARCD1, ORC6, JRK, TOMM7, FUNDC1, RFWD3, SUV39H1, NUMB, SORBS1, BTBD10, PSMF1, MRPL40, DNAH2, NMRK1, AJAP1, ATP5MJ, CSMD1, MRAP2, H2AZ1, UBE2O, WNK1, NCOA1, PRKCA, KDM2A, PSMC6, DIP2B, TCP1, RBPMS, POMP, PITPNM2, BLOC1S1, SRGAP3, UBE2T, LASP1NB, CYB5R5, EMSY, HSPB3, FDX2, TTC7B, TMEM44, ST3GAL6, ZNF90, COPS9, STAT3, GLRB, DYNC1LI1, ENTPD5, MICOS10, ITFG1, BOC, CDK7, ATP6AP2, ZNF687, TASP1, POLB, DGUOK, CACYBP, TMEM60, GRIP1, TRIM9, TMEM50B, FAM216A, MRPL11, ASXL2, POLR2K, TRMT10B, NOS1AP, NNMT, JAGN1, VDAC1, CRKL, CLASP1, KDELR1, CTHRC1, HSBP1, PER3, SLC24A4, OVGP1, RFK, MAPRE2, TLE3, WFS1, CCT2, OAZ1, GREB1, SEC23A, ZSWIM6, DLGAP2, CDHR1, GIT2, NDUFB6, TNRC6B, ARHGAP1, FKBP11, C8orf48, COX14, IQSEC2, LPIN1, ARNT, TBC1D20, COMMD6, CBFA2T2, FGD1, PRR3, UBQLN2, PLGRKT, SERTAD2, SUMO1, FAM174A, OPHN1, NDUFS4, GATAD2B, KAT6A, UBE2R2, MTX2, IP6K1, DAPK1, ARPC3, PCDHA5, DDI2, TUG1, KCNN3, ZMYM3, CHSY1, KIF1A, FAM124A, JARID2, TRMT10C, TRAPPC2, PCDHB15, USP30, NPY5R, KIF24, DRC3, MFHAS1, TMEM108, NR3C2, SLC9B2, BCL6, DENND3, ANKFY1, BEND3, MEGF9, ACOT4, POLR2A, ABRACL, POLDIP3, IL18BP, PARK7, AGO2, GGCT, KIF5A, AMN1, ELK1, KCNK1, GHITM, MED31, UBE2H, SELENOW, SYNM, METTL23, ARSB, TPRKB, GFM2, NFE2L1, ABCA2, TCEAL7, COG1, SMIM18, MGST2, NDUFAF2, ZNFX1, SETD5, ACVR2B, SRRM4, CAMK1G, RPA3, MOAP1, RFX4, EIF4A2, S1PR3, ATP5PO, AP2A2, TOMM5, CMC2, CISD1, LRRN3, ATP2B4, KIAA1671, FOXJ2, BAIAP3, PTPRJ, BLTP3A, DAP, POLE4, C17orf75, FUNDC2, BRPF3, RGP1, KLHDC2, TNS1, CARM1, HIKESHI, AMER1, FAM168A, SPECC1, TXNL4A, DOP1B, ARMCX1, ADCY9, ZNF319, MAPK1IP1L, GBF1, KCNC1, SERP2, TM2D1, SSH2, COMMD8, REXO2, UBAP2L, MTMR1, ARID5B, EIF2S3, SMIM26, AP3M2, TRUB1, LIMK2, EEF1E1, WNK2, SMYD2, NTPCR, COPS4, RAD54L2, ELOC, GLG1, RIC1, GET1, KIAA1328, SPECC1L, ABCC8, NEDD8, CLUL1, GALNT10, FZD4, DCAF7, SF3B6, RPL35A, ACTR10, PHC1, HIVEP1, PCMT1, RXFP1, IGF1R, UAP1, NDUFAF6, ATP11A, TM9SF2, SESN2, ZHX2, MAN2B2, CPSF7, CHURC1, TSHZ3, F8, RPS15A, ATXN7, PPCS, ABHD2, PIGBOS1, RAN, SH3RF2, PSMD14, EMG1, MLF1, OAT, HINT1, STAM, RGS4, CABLES2, NUP62, TXN, TAPBP, MED1, SELENOH, ARL2BP, SLC6A6, GLB1L2, SNRPE, ATP5F1C, KLHL29, FOXRED2, UQCRB, TMEM14B, PABIR3, EIF4EBP2, NDUFB3, ZNF32, MDP1, DCAF13, SIN3A, SMG6, LAMC1, SMIM11, MGAT5B, CUX2, C12orf76, OCIAD2, MRTFB, GRIN1, MICAL3, TRIAP1, CHMP5, NAF1, SIN3B, PSMA5, MON1B, ITGAE, PHACTR1, OSMR, TAF4, MDC1, NEO1, YBX3, ZYX, TUSC3, SUSD6, TEAD1, TNPO2, NFAT5, NUP214, RAB7A, CEP15, SHISA6, NDUFA12, GLIS3, PCDHB13, PPA1, GSTA4, EPB41L1, CSNK2A2, SERPINB9, RHEB, GPC4, IFTAP, C2CD2, CD163L1, CHD8, GNPAT, BOLA3, TMEM70, AP4S1, STARD3NL, ATXN1L, LRIG2, UBB, SVBP, AK6, NIPA2, RBIS, TAC1, CHCHD1, PWWP3B, CBLL1, TSTD1, EP400, SLITRK5, DCPH1, RFFL, BAIAP2, ZC3H11D, COX6C, MTA3, ATP23, COX7C, SMG7, EGF, WIPF3, GALNT16, ADCY2, GID4, SREBF2, NAP1L3, NIPSNAP3A, GPATCH8, BEX1, HDAC4, GON7, EFCAB14, CRTC3, DCAF5, CEP19, SF3A1, CBL, CALCOCO2, DIRAS2, GABARAPL1, ZSWIM4, SP1, DNAJC19, PRRC2C, ABCA3, DAB1, GALNT11, ZFYVE26, PSMA4, RAMAC, TRAPPC2B, FOXN3, CRISPLD2, EPAS1, EEF2K, BSN, TRAF6, DTNA, MRPL39, CORT, DCLRE1B, BCL11B, LMTK2, SH3PXD2A, DYNLL1, MYL12B, COPS5, MBD5, PHACTR3, FBXO9, DPYSL2, TSHZ1, GALNTL5, LYSET, PCDHB5, ZNF592, NARS2, RARA, BHLHE40, RPL34, STK35, RBFOX3, PABPC1, LYSMD2, SYNGAP1, ZBTB4, CELSR3, RPS27A, ZBTB39, HMG20A, DCTN3, SLC25A23, UTP11, COXFA4, IGFBP5, PTPN21, TMEM268, CDC42BPB, EMC4, COX7A2L, NRXN3, PLPP6, PATL1, MYT1, GAB2, SHQ1, SLC25A26

Column: pbio.3001688.s012.xlsx-FULL_NP-Unnamed_54
Caption: with 24 h rhythms in this cohort [8] (Fig 1E and S2 Table and **S1 File**)  Sinusoidal NLR analyses.(Tabs 1–3) Results of the sinusoidal NLR analyses identifying 12 and 24 h rhythms. (Tab 4) 12 h rhythm parameter comparisons between mNP and SZ cohorts, including gain/loss analysis. mNP, match NP; NLR, nonlinear regression; SZ, schizophrenia.(XLSX)  Click here for additional data file
Genes (7): ATP5ME, ATP5MG, ATP5MF, ATP5PB, ATP5PO, ATP5PD, ATP5PF

Column: pbio.3001688.s012.xlsx-mNP_v_SZ_12h-Actual_Gain
Genes (236): ZNF528, TRMT13, CHD2, WASHC5, FRYL, GOLGA4, AMER2, SETD2, SLC25A3, KIF13A, PPIB, CMYA5, LPIN2, CKS2, COMTD1, YIPF2, FRA10AC1, PAXBP1, FADD, OR2L13, TUBB2A, ALAS1, NXT1, CEP350, ZNF407, LRRFIP2, ZNF462, ARSJ, H4C11, UQCC3, CNTRL, MRPS26, BRF2, RPL39L, FDFT1, LRRFIP1, KIAA0586, ZNF333, THOC3, CSGALNACT1, NVL, RPL13, PCF11, ZNF561, RUVBL2, ARHGAP21, TRAK2, CYREN, USP44, CPM, NDUFB11, CYP51A1, FMC1, GLRX, TRPV2, ADRB1, ANKRD36C, ANKRD36B, CCDC158, CCDC88A, EML4, FBXL15, TMEM256, COLQ, PKD2, COX14, GAB1, TRMT5, HOMER2, PHF10, TPR, KCNJ5, ATF7IP, CYB561D2, TIMM22, HEY2, PSMB10, APBB2, AMMECR1, DPH6, ERCC5, VN1R1, RPS13, DPM3, ZC3H13, CAPRIN2, NIN, ZNF347, ZNF66, TM9SF1, DICER1, GPR135, CDK6, SNRPG, CCDC107, BAZ2B, GARNL3, PTGR2, ZNF674, SLC35D1, PAFAH1B3, TZMP1, RPL38, ZNF43, ZNF594, SUCO, NOP16, BMS1, SAXO2, CENPX, CDK5RAP2, SALL1, DOCK10, THAP6, THOC1, ARPC1A, H4C8, REPS1, SMC5, NIPBL, EIF3A, AFDN, SVEP1, NOL8, ZNF235, TIMM17B, DOCK5, USP48, ZNF550, LAMA3, USP28, MBTD1, PPP2R3A, FSIP2, TUBB3, SYCP3, TJP1, PDLIM4, ADAMTSL3, CFAP91, HACD4, MAP7, NDUFB1, ELAC1, AP1S3, BOD1L1, H2AC6, NHS, LRP6, ZKSCAN1, ZFP62, ATAD5, DST, PAN3, ALG6, CCDC191, CRISPLD1, SPEF1, ALMS1, HSD17B12, ATRIP, ZNF605, HHIP, GRID2, SBF2, SYCP2, ZNF662, SPINT2, UBL5, SH3D19, TAF1, PTPRB, SAMD5, USP40, ULK2, TRPM6, RPL17, USP24, ATP10D, SOCS2, COX6A1, MTLN, ALKBH7, BPTF, TNIK, ZKSCAN7, NEU1, PITPNC1, ROMO1, RGS16, AHI1, TIMM8B, MRPL52, CENPC, PHIP, ARMH3, NKTR, GPATCH4, TRIP11, ANKRD18B, HAT1, UCHL1, LRRCC1, TIGD3, DHX58, ANKRD26, DDHD1, H2AC25, ZNF532, SYNE2, LUC7L2, COBLL1, ENTPD5, CREB5, P2RY14, KIF5C, TASOR2, GOLGB1, ZNF778, CDC42BPA, C5, MPHOSPH8, ATAD2B, CYP2R1, PAXIP1, CPS1, ZNF326, PPP1R3D, NUP160, ATP6V0A2, ACSM5, ATP6V0B, ZNF546, NPAT, KAT2B, CEP290

Column: pbio.3001688.s012.xlsx-mNP_v_SZ_12h-Actual_Loss
Genes (758): FBXO16, DDX10, IRF1, OMA1, IFTAP, NDUFAF2, ZNF90, NKIRAS1, HSPH1, EEF1E1, GRIN1, YRDC, NMNAT2, NUP62, GLRX3, HSD3B7, ABCG2, SLC25A23, DECR1, SLC35F6, SWT1, IFT25, RARS1, SAMD13, DNAJC9, SEC24C, CALCRL, NSMCE4A, SYT11, CHCHD4, SNX14, SLC4A1AP, ARPC3, RNF26, NOL11, TEF, HS6ST3, LGI1, LACTB2, SPOP, KCNK2, ABHD2, RAB11FIP5, GAS7, RPS6KC1, NEFM, FLRT3, MAST3, RFC4, LURAP1, ZCWPW1, C2orf80, ZFAND3, DNAJA1, NUDT15, FAM114A2, GTF3C3, RAMAC, TPT1, GDAP2, POLR2A, EIF3M, BAMBI, ZSWIM1, CYP26A1, CREM, VWA7, SGSH, TMEM14B, MTRF1L, HMGB1, UBA2, IFT74, TLE3, DPYSL5, B3GNT4, NIFK, TM2D1, RFT1, MGAT5B, OSTN, PTS, MTIF2, ATP5PF, MRPL1, TNFRSF11A, TUBGCP4, TMEM8B, ACTR3, COLGALT2, ATP23, PLGRKT, URB2, WNT3, RPP40, POLR3A, RXYLT1, RAB23, VAPB, PTGFRN, LIN9, CHD1L, TMEM232, RSRC1, PHF13, TLN2, MCTS1, STX12, NOS1AP, MTERF3, NUP42, IPO7, BET1L, LRRC49, IKZF4, NEDD9, SYT15, ZCCHC10, HELQ, E2F3, DYNC1LI1, PLAAT5, TCEAL8, TMEM50B, CDC26, CCDC181, CBX5, MSL3, AAGAB, ARSB, PPP2R3C, SETMAR, CNTNAP1, UCHL3, TIMM21, DSC1, RAB2B, SLC35A5, TSPAN14, ZNF277, RUNX2, FSIP1, HCFC1, NEMF, MTFR1L, USP22, PPID, UROS, MAP2K4, SRSF7, GID4, RPH3A, CHMP4A, GATAD2B, SPSB1, NAP1L3, DPM1, NARS1, ATXN1L, VPS35, PMPCB, NUMBL, AMN1, LSM3, ABCC1, NDST4, CFDP1, CCDC91, GFM2, CLN8, TPH2, LRFN5, RGS2, YEATS4, BAHD1, CRBN, CISD2, DCAF13, EBAG9, RAD51C, MAPRE3, MRPS33, FRG1, MANEAL, SYN2, UBE2Q1, CYB5R5, CDH7, EFCAB6, B3GALT2, GABPB1, UBA3, MRPS10, RCN2, CLIP3, INPP1, JAK3, PRR4, USP45, PTPRT, MFHAS1, ISCU, CDS2, PPIL4, IFFO2, ZNF627, MRPS14, MLF1, ANKRA2, EXOC6, ZNF71, PCBP3, DNAJC1, NLRC3, SETD3, AHNAK2, AKAP7, NUB1, PDCD10, MRPL39, IQSEC2, CWF19L1, FAM20A, KCNAB2, HCN2, FAM117B, SYNM, CEBPZ, AAAS, RTL5, POLDIP3, CLSTN1, CRKL, BCAS2, NKAPD1, ARMCX1, RIDA, CDH22, TMEM130, ALDH1A2, CDC42EP3, SPARCL1, MNT, RRP36, AP4S1, SNRPB2, GGH, RUSC2, KATNAL2, NTPCR, ELP5, C2orf42, TXNDC9, RSL1D1, CROCC, SAP18, UTP11, ABCA3, RPAP1, PIP4K2C, CISD1, MTRES1, TMEM60, SAMD15, ZNF420, SNX7, SRP19, HMGN3, USP2, ANKRD7, YBX3, MEF2D, FHDC1, MGST2, NSUN4, ZBTB16, DKK2, GLRX2, MRPS35, CAPZA2, SHQ1, DLG4, SDCCAG8, OTUD7A, EIF4G1, TRMT61B, DIAPH1, EFL1, COX16, UNC5A, LRGUK, C2orf76, NAP1L2, ZXDB, BBOF1, IP6K1, ABCG4, IFT57, POMK, SELENOK, STX8, SUPT3H, RXFP1, CHMP3, ADD2, MIDEAS, INF2, CD163L1, CYTH2, BEND6, ARMC2, TMEM178B, TBK1, IFT81, FCHSD1, MED26, UNC5D, CEP70, MRPL47, STARD5, GTPBP8, MANSC1, SNX2, CANT1, THOC7, ARL3, UMAD1, PSMA4, RAB6B, KIAA1549L, COASY, LYPLAL1, GOLGA5, UBQLN2, MINDY3, XRCC4, CCT8, PPCS, PDSS2, BIRC3, GTF2E2, GSTA4, IFT46, SNRNP200, CACYBP, SLC30A3, BARD1, TNFSF10, MED15, ENTREP3, YAE1, CFAP36, NAF1, L1CAM, CBL, ASPH, SF3A1, NMRK1, HSP90B1, RCOR1, SIRT5, C18orf21, SNUPN, TMEM268, CDK7, NDUFB3, PIP5K1A, OSBPL1A, ZC3H12B, TBR1, TAPBP, HSPA9, MORC3, DDX50, CABIN1, RND3, NT5DC3, PAK1IP1, FOXJ2, TPRKB, SPOCK1, TBC1D31, ABCE1, COG6, EIF2A, ARAP3, ASXL1, ZNF805, MAP2K3, VWC2L, MSRA, PPP2R5C, CNNM1, COMMD1, NEK11, LRRK1, ADCY1, DYNLT3, ATP2B4, TRIM25, ZCRB1, PTPRS, TMA16, SRC, SCN3B, STARD3NL, ZC3H15, PIGC, ZBTB4, SFXN3, TTC9, POLB, RPF1, GEMIN2, SMG9, GALNT10, RASGEF1B, BUD31, CHRNA4, CS, PPP1R16B, MRPL35, PCDHGC5, EPN1, ARFGAP3, ETFA, UBE2Z, ANO4, LRTM2, CEP15, EIF2S2, DCLK3, DNAJC8, GRIP1, WSCD2, SGMS1, ABHD10, TAP2, GIN1, FAIM, MAN1A2, BAIAP3, FUNDC1, TSG101, SLC60A1, FASN, GPRIN1, BAG2, MPHOSPH10, SLC16A2, SLC31A1, WNT2B, VWA5B2, HS3ST4, SERPINB9, TMEM59, MTIF3, KDM6B, FBXL18, ZMAT2, ENTPD7, ZBTB7C, TENT4A, PWWP3B, RHEB, ELAPOR1, DNAJC3, PARL, LTV1, MRPL32, HDAC8, DAP, UPF1, CATSPERE, C2CD2, INIP, PUS3, SUDS3, PIGP, DGKA, ABL2, ZNF302, UBE2O, OLA1, AK9, COPS8, DUSP7, PCCA, KDELR1, KCNQ4, GET1, CSNK2A2, TMEM163, CTHRC1, PNO1, ERAP2, NSA2, SEZ6, COQ3, TLCD3B, DAW1, SLC9A5, SIPA1L3, OPCML, ARHGEF17, SCLT1, NUBPL, ICA1, SUV39H1, GAP43, CDKL3, PCDHB5, NFU1, DNAJC12, COX17, KIF1A, FABP7, ASNSD1, RAB4A, NAAA, ATF1, IQSEC1, POLR2K, RGS22, RMDN2, TUB, RPP30, PFDN4, PPP1R15A, SUSD6, VPS50, WASHC3, PIK3C2B, SLC17A7, ZNF580, ESYT1, KLHL41, OCIAD1, RIPOR1, TANK, GSE1, GRK4, DSCC1, GNPAT, ADCY9, CMSS1, GALNT16, SLC16A10, USP43, ALPK3, ARID3A, PRKCG, RPTOR, FBLN7, FYTTD1, DEK, PUDP, TMEM231, NARS2, NNMT, TIMM10B, ATF7IP2, TNPO2, ANAPC10, MCCC2, STX18, CDC5L, PIK3CD, NDUFA5, ZFAND6, KCNS1, ATP2B2, PDP2, LARP7, SNX25, MORN2, SLCO5A1, RIOK1, C14orf132, SMYD2, PPA1, NRP2, ANKRD52, ZNF486, NMT2, AMZ2, PCDHB2, ACTB, ISCA1, FZD5, UMPS, TMEM237, WASF1, MAGEH1, ENY2, CCDC148, C8orf48, FSAF1, ATP6V1G1, METTL5, PABPC4, AHRR, ING3, RAB36, DCLRE1B, SSH2, FLRT1, SLC12A5, PGAP4, SPA17, FGD1, GTF2A2, CETN2, HENMT1, POLR3F, CHMP5, HCN3, NOX4, HACD1, UBE2QL1, HDAC4, ACER2, DFFA, PDE1A, COG3, C17orf75, STK35, RNF220, ZNF213, GTPBP4, PML, TMEM9B, ACYP2, MIX23, CDIP1, BTBD10, PPEF1, NSMCE2, PABPC5, DESI1, SEMA4F, ZNF503, SLCO4C1, ATP5F1C, NHSL3, CACNA1I, SUB1, DPYSL3, CLEC2B, TBCE, ACP1, SKP1, NEUROD6, FITM2, GRIK5, CEP19, REXO2, CLUL1, UQCRB, NBN, PIGM, MADD, UBOX5, ADARB1, PMS1, DNAAF2, SNX4, KCND1, RASGRF1, NTRK3, SMKR1, GSK3A, PRKCQ, TEX30, NDUFAF6, SNAI3, SREBF2, SMS, UBXN8, ACTR10, ZNF319, SNX5, CATSPERT, UPRT, TRIM69, WIPF3, KCNQ5, L3MBTL4, CAPN5, IGSF3, KCNK1, SAAL1, CWC15, ACVR2B, DNAJB6, SCP2, NUP54, ATAD1, MRPS31, MRPS18C, SH3RF2, MIDN, DLGAP2, MFAP1, SMIM18, LRRN3, TUBD1, ZNF239, EGF, TENM2, GPR22, ANXA11, AFG2A, BLTP3A, PNPT1, SH3GL3, AGPAT1, JKAMP, SLC8A2, PACRGL, ARL14EP, CCNF, ORC3, TTC1, DCTN6, MITD1, DPY30, MPHOSPH6, ARHGEF2, BRIX1, TASP1, RBFOX3, CIITA, SVBP, EFNB3, ATG16L1, GTF2F2, INTS8, SNAP29, SLC25A26, RHOT1, NDUFB4, MCF2, FABP6, CASC3, RBIS, TM9SF2, ZNF689, GRIN2A, DENND3, TARS1, LZTR1, HIGD1B, COLGALT1, SLC16A1, RIMBP2, HCCS, STMN2
